Paper: PMC10905347
Source: Rummagene, which extracts columns of genes from supplementary tables. Genes are given as human symbols even where the study used another organism, and not in the table's order.

Column: CPR-57-e13561.nxml-TABLE_1-Genes
Genes (5): BGLAP, GAPDH, MAP1LC3B, RUNX2, SPP1
